Gene lists read by software from the paper's tables and supplementary files (Rummagene). Names were converted to human gene symbols, whatever the organism studied; row order is not kept.

Genes (15): LDLR, CYP2D6, APOE, CYP2C18, CYP4F2, VKORC1, RYR2, ADRB1, ITGB3, CLMN, APOC1, CYP2C9, SLCO1B1, CETP, CYP2C19
Column: bmj.e2161.nxml--Drug_gene
Caption: ****  Evidence map of confirmed pharmacogenic associations in cardiovascular medicineMeta-analysis of candidate gene studiesWarfarinCYP2C9VKORC1CYP4F2CYP2C18ClopidogrelCYP2C19AspirinITGB3StatinAPOECETPCLMNAPOC1RYR2SLCO1B1LDLRβ blockerADRB1CYP2D6DiureticLYZ, YEATS4, FRS2XimelagatranHLA DRB1*07PropafenoneIsosorbide /hydralazineNAT1; NAT2

Paper: PMC4688427
